Paper: PMC5028844
Gene lists read by software from the paper's tables and supplementary files (Rummagene). Names were converted to human gene symbols, whatever the organism studied; row order is not kept.

Column: srep33470.nxml--Gene
Caption: the iCycler IQTM software (Bio-Rad; version 2.1). The specific primers used are described in **Table 1**  Pairs of primers used in qRT-PCR analysisATP6V0D2CTSKCD47CD9DC-STAMPGADPHMCP-1MMP-9OPGRANKLTRAcP5bY1R
Genes (8): ATP6V0D2 CCL2 CD47 CD9 CTSK MMP9 TNFRSF11B TNFSF11
